Gene lists read by software from the paper's tables and supplementary files (Rummagene). Names were converted to human gene symbols, whatever the organism studied; row order is not kept.

Genes (13): ATP10D, CNTNAP5, DSCAM, FHOD3, MKRN3, PLEC, PPP1R3A, SCN5A, TRPM1, TSPOAP1, UNC13C, ZNF521, ZNF831
Column: pone.0219682.s006.docx-0-Mutation
Caption: that contributed to the classification using the Lasso [14] feature selection method (shown in **S1 Table**)  Top ranked genes chosen by the LASSO feature selection from mutation and RNA gene expression data.(DOCX)  Click here for additional data file

Genes (12): ARHGAP28, CAPN11, CD40LG, DEMA1, HEATR6, INVS, MMACHC, PDGFRA, PTOV1, RGS7, RPH3A, ZNG1A
Column: pone.0219682.s006.docx-0-RNA_Expression

Paper: PMC6634409
